Paper: PMC8668154 (part 2 of 2)
Source: Rummagene, which extracts columns of genes from supplementary tables. Genes are given as human symbols even where the study used another organism, and not in the table's order.

Column: NIHMS1759313-supplement-4.xlsx-FASTED_H3K9bhbH4K12bhb_ISCTA_up-Unnamed_1
Caption: genes were present in ketogenic pathways, including fatty acid and xenobiotic metabolism (Figure 2I; **Table S3**)
Genes (25): EHHADH PXMP4 HYI CIRBP PLIN2 HMGCS2 NDRG1 MT1A PEX11A ME1 SLC22A3 ACADVL ACOT4 ACOT2 VMAC COX6B2 FBP1 CPT1A HSDL2 MT2A CROT KLF11 FUT1 TM4SF4 ACACB

Column: NIHMS1759313-supplement-4.xlsx-FASTED_H3K9bhbH4K12bhb_ISC_up-Unnamed_1
Caption: genes were present in ketogenic pathways, including fatty acid and xenobiotic metabolism (Figure 2I; **Table S3**)
Genes (21): PTBP2 FUT1 RHOB NCALD RHBDF1 CPEB3 SLC25A33 MACROD1 ZFTRAF1 SLC6A7 ACSL3 HSD11B2 SLC27A1 KCTD14 GLUL PHYHD1 FKBP5 CBX7 TST ADCK2 GAS6

Column: NIHMS1759313-supplement-4.xlsx-FASTED_H3K9bhbH4K12bhb_TA_up-Unnamed_1
Caption: genes were present in ketogenic pathways, including fatty acid and xenobiotic metabolism (Figure 2I; **Table S3**)
Genes (24): COBL PDE9A POR FUT1 TMEM63B VWCE RND2 NOS1AP CYP2J2 PER3 IP6K2 ACOX2 AQP11 PLBD1 CIMAP1B PTTG1IP CBR1 APOB EPHX2 SYNGR1 PIGL MEP1A DGAT2 FBP2

Column: NIHMS1759313-supplement-8.xlsx-MSigDB_K9bhb_RNA_DEG-Unnamed_1
Caption: 404 were downregulated in fasted Hmgcs2-iKO mice relative to fasted WT mice (Figure 6I; **Table S7**)
Genes (358): ENTPD5 CA4 SEC14L2 PCYT1A PEX6 SLC2A7 GPAT3 AMDHD2 PRDX5 MAF ACAA1 INSR TMEM54 CREB3L3 CRACD RELB IFI27L2 CYP2C19 FMN1 SFN GADD45A SYNPO SLC26A6 SPINT1 SLC10A5 CX3CL1 TMC5 FABP1 APOBEC1 DPEP1 TMEM37 CDHR2 SLC31A1 SLC7A9 SLC35D1 CLCN2 HAGH COBL ABHD12 ACSF2 CASP3 SLC6A19 DAPP1 ACE NUDT5 TRIM15 BMP1 RHOF SLC16A3 CIDEC SECTM1 ACY3 TTC22 MALL CEACAM18 SLC35F5 ANK3 SULT1B1 ABHD2 ITGB5 TREH BANP CYP2J2 DIO1 CLEC2D TMCC1 PLEKHG6 TNFAIP3 ESPN MTMR4 TAPBP AGPAT2 SKIL OASL GDE1 EMP1 TMEM150B PRELP SLC15A1 UBA7 ETHE1 SLC6A3 SLC22A5 SLC35H1 IGSF9 IRAK2 IRF7 GRAMD2B SYT12 GGT1 KRT20 ALDH3B1 GPD2 ACBD4 IL22RA1 TLCD2 SAMHD1 SLC25A22 CLRN3 KCNK5 XDH AQP3 SGK2 CXCL16 ABHD6 KIAA0232 GRINA ALDOB ORMDL3 MTUS1 PODN DDC ABCG8 TMC4 GIPC2 PRR15 AHCYL2 SLC5A1 CTSS TMC6 ARHGAP26 MTTP NAT8 NUAK2 APOB OPTN GSTM1 EPS8 FEZ2 SI UNC5B CASTOR2 SLC16A5 RORC MTMR7 EFNB2 SLC6A18 TMT1B OSBPL3 ANKRD9 SLC46A1 GPD1 ME1 RWDD2B RAPH1 SLC13A2 EPHA2 TTC39C PDLIM2 GSDMD RDH16 SESN1 BST1 PRAP1 DGLUCY CIDEB SLC46A3 CEACAM20 C2CD2L ENTPD7 RAB11FIP3 PLEKHF1 PTGR1 PTPRH ADAP1 DPP4 TM6SF2 METRNL CDR2 RAB30 GCLM PLS1 RIGI IQGAP2 SEMA6A TSC22D1 RBP2 GPX4 DGKQ CYP3A4 ACSL5 PRR13 LGALS3 SLC43A2 SLC9A3 PEPD DNAJA1 CST6 SMIM31 MOGAT2 KLF6 SMPDL3B SLC36A1 MDH2 ZBP1 ABCD1 FBLN1 DDHD2 CARD19 PDZK1 GPR107 MS4A8 FAM3C HSD17B6 SLC17A4 RHOB FTH1 ST6GALNAC6 GUCA2B CROT ALDH1L1 EEIG1 LAP3 FRMD8 ALPI PFKP JUN VEGFA RHOC MS4A10 ACOT12 CYCS IGSF3 TM4SF4 PTPRR MAPRE3 SLC25A45 DGAT1 PBLD MERTK TGOLN2 EHBP1L1 ENPP7 DNASE1 CRYZL2P-SEC16B FUCA2 CGREF1 ADAP2 CBR1 RFK EFR3B LTB4R2 SLCO2A1 SAMD8 POR FCGRT SPNS2 CNDP2 GCHFR TSKU GNPDA1 ST3GAL6 CYP27A1 SLC6A20 PEDS1-UBE2V1 CKB SEC23A LITAF ARG2 FBXL5 UPB1 CCNG2 SLC25A44 SLC35A5 ACOX1 EPHX2 CYP2D6 ABCB1 EDN3 PAQR7 LEAP2 SCCPDH TM4SF20 BCO2 TOB1 FAABTP LIPE SLC5A11 RETREG1 SLC23A1 FMO5 STYK1 CYP4F2 TMEM139 KLF4 MDH1 CYP2B6 LPIN3 HSD17B2 ABCG5 MICAL1 CDA KALRN PMAIP1 MFSD2A NLRP1 PHYH TGFBI SULT2B1 FUT1 MXI1 C19orf12 FAHD1 OSBPL6 CDK18 FRK VWA1 SLC7A7 PLAC8 EPHX1 B2M RHOD PLEK2 G6PC1 HES2 LHFPL2 TYMP EZR SARDH SELENOP REC8 FAM3B UNC5CL EIF4EBP3 MCOLN1 DGAT2 APOL3 NCOA4 HMGCS2 ABHD4 STOM VIL1 PLIN3 PC TRIM40 TENT5A SLC27A4 GRAMD1B CRAT ODAD1 TMEM120A ITM2B TOM1L2 CYP4V2 SLC28A1 UGDH STAP2 FABP2 TMEM106A MGAM HSD17B11 HPGD PKLR SAR1B ACOX2 SCP2 CES2 BCL2L1

Column: NIHMS1759313-supplement-8.xlsx-MSigDB_K9bhb_RNA_nonDEG-Unnamed_1
Caption: 404 were downregulated in fasted Hmgcs2-iKO mice relative to fasted WT mice (Figure 6I; **Table S7**)
Genes (1922): BNIP5 SNF8 PLPBP ZNF609 ADAMTSL5 C8orf82 TMEM134 TMIE PDE12 FAAH COX5B RAVER1 MAPK8IP3 SSBP3 BECN1 ADIPOR2 MIGA2 CSAD PNRC2 CBX8 PSMB9 LPAR2 ALG13 NUP58 TMEM258 ELMO2 AGBL5 CYB561 RGL2 PRR3 SLC39A7 CPLANE2 CCL23 TEF TINF2 BCR MAPK14 BRAP DMAC2 CPSF6 NRAP PNPLA6 CHAD MMP14 SPSB2 ATP6V0A2 KHDRBS1 DSTN SYNE3 ACY1 TSGA10IP DAG1 TAOK1 RBM33 MYD88 TBC1D10A HARBI1 RAB24 NAPRT ZYX FIZ1 COPS4 RCBTB2 RNF185 SIN3A FBXW11 XRCC3 KLF15 HERC4 TUBA1C PLCG2 SLCO2B1 CD81 KIF13B SNX24 PPP1R37 TGM2 ITGA1 COQ8A ACTN4 NBEAL2 BCL11B RPS6KA1 CERS4 UBXN8 ASPSCR1 ATG2B RNF186 MMP28 RAB6B EDF1 INSL6 PPOX GUCA2A NCLN PLPP5 LTA4H NRM PRAG1 TARS2 THEM4 ABHD1 H1-6 TPI1 ASXL1 ZSCAN29 TFEB TTYH2 NMRK1 DNLZ ISOC2 BACH1 SLC25A28 SDR9C7 NPC1 APOA2 MIEF2 GGPS1 CXADR KIF21B H2BC3 PLD1 PRRT1 SNX9 TMEM143 ITPK1 TSEN2 SDK1 TRIM8 LRP2BP ZNF524 EXD1 HEXA CCDC68 RPS6KB2 PXK TOR1A GDI2 C1RL TBC1D13 ZNF7 GNAI3 COQ10A MPND SIAH1 CACNA1G SLTM NADSYN1 NDUFS2 RHOT2 GMEB1 PIK3C2B H4C12 AKIRIN2 ZC3H3 ZFPL1 GSK3B PGPEP1 DENND3 CRIM1 RAB1B SCAMP1 PTBP1 LRRC8A LSR ETV6 FOXJ3 HINT1 HYAL1 VWA7 AKAP10 GSTP1 CBLC IP6K2 MTCH2 GNL1 DLGAP4 PCNX3 PEX16 BCAM CHKB MEAK7 MOB4 AIF1 CXCL11 RILP FEN1 GPHN SLC35G1 GRAMD4 OTOP2 FOXO1 ARHGAP17 ZDHHC7 MSL1 PRKAR2A ACOT11 PIK3R2 ALYREF TNFRSF12A BAK1 CES1 TMEM220 ZNF407 STT3B CDK4 DDIT4 CCNT1 GARS1 TOR1AIP1 RBL1 MYO5B IFI27 ZNF707 NELFB LMTK3 MRPL27 DCAF12 ATG13 PTPRF TIGD4 SLC25A25 CAMK2N1 ATP5MC1 SLC9A1 LARP4 ACVR2A IDUA WIPF2 PPTC7 CUX2 OPN4 CEP63 MYCL ZNF512B RMC1 RCC1 WDFY1 RPH3AL ZNF865 BCL2L15 TERT SMG1 GRB2 WDR83OS PIP5K1B ARHGAP18 SEC24C ELL2 HPS5 BCL3 C6orf132 DR1 ZNF597 GAPVD1 VNN1 ATP6V0D1 LRBA MED24 PDS5A UBL5 AKTIP OSTF1 WBP2 TMEM259 SPINDOC TANC1 LCMT1 NANS ZNF408 ZNF687 CRKL PAF1 ANKRD13A SDC1 SLC4A2 HP1BP3 RPL28 RC3H1 CPM LSM4 TMEM278 PER1 MPIG6B TTC39B RHBDF2 KCTD20 MACROH2A1 CBLL1 SSH2 SYNGR2 MGST2 AFF4 HSPB6 ANXA9 LRCH4 FGFR1OP2 RARA KCNG4 IFNGR1 NFKB2 RBM15 PTPN6 FZR1 FOXK1 STAT5B GLTP SNRNP35 DDAH2 MDP1 TCF7L2 REXO4 PIGV SMAD1 CAPG REN SWT1 CDC25A HIGD2A KYAT1 RPL38 PPP1R12A EPB41L1 LDLRAD1 TRAF3IP2 ZDHHC6 TPD52 BANF1 BCAR3 TIMM13 TRIM46 FBP1 PIPOX NR2E3 ANKRD54 ISY1-RAB43 SACK1G RETSAT DTNB ZDHHC18 PAPLN PCMT1 YES1 TEFM KLC2 AKT1S1 TUBG1 FHIT CABP2 SELENOI SLC25A10 TSPAN14 TAF1C HNRNPUL2 PDE3A THAP7 SMARCD2 KPNA6 DNAJC8 OSR2 TMSB4X LAMTOR2 SEH1L MICOS10-NBL1 CIC SPTAN1 CASC3 BACC1 PTPN1 FANK1 UBALD2 FCER1G TOR1B LY6G6D TRAP1 BORCS8 S100A5 TMEM185B PLAAT3 CACNB3 SPATA25 DCTN4 IER3 SCNN1A RSBN1L MCUR1 TSPAN3 DYNC1H1 MAMDC4 TTPAL CARD9 PITPNM1 WNK4 PARP16 CTDSPL RFX7 H2AJ HIPK2 KCTD21 LMNB2 PFKFB2 SPINT2 GPR160 NAA80 TBC1D9B RALGDS MRPL12 LGALS8 RPL9 AKAP8 EEF1B2 PMS2 CLIC1 GADD45GIP1 NR1D1 EXOC8 PEF1 FNDC10 FUT1 AMN MPV17L2 U2AF1L4 BTG1 ARL5A EFCAB14 P3H4 CHD4 RAP1A SIDT2 TMCO1 WFIKKN2 RPS18 DVL2 PCSK7 FAM110C CA9 IFIT3 SMIM3 HPDL DPM3 ROM1 CYP2S1 FKBP10 BAD CHD1L VPS16 CACNA1A ZNHIT2 NR1H3 KDF1 LYPD8 VWCE YKT6 ADAMTSL4 MAZ CD101 ERBB2 ELAC1 S1PR4 SYTL1 TMEM98 POU2AF3 ZFP3 SOD1 TMUB1 PCYT2 RSBN1 TAOK3 RAB20 URB2 CBARP HERPUD1 CYP2W1 STK17B MAPKAPK5 RFX1 MGAT4A RNASEH2A CD274 YWHAZ EML3 ANAPC13 SNX1 ARHGAP1 MIER2 HDDC3 TM7SF2 PXN GOT1 JADE1 CHRNA2 COX5A SUMO1 MED29 TDP2 EMP3 HNF1A NXNL1 CBR4 DAGLB NAB2 PHYKPL OSBPL9 LYPLA2 TRUB2 ALDH3A2 TSC22D4 TBC1D10B STK11 TMEM59 PINK1 STAMBPL1 PARP10 KAT5 AKAP13 PPIL6 LIN37 CAPN15 JUND RAB5B LRRC57 PNPO TOP2B TMC8 CD302 HECW2 ANKMY2 TMUB2 YPEL3 CHIT1 ACTMAP TAC3 CLPX PURB RNF168 PEX11G KRT18 CRLF3 SPMIP11 AFDN LRP1 EEPD1 S100A3 CLTB STN1 TP53INP1 KIF1C CHMP2A CNTROB SLC25A19 OAF PTTG1IP ADD3 DNAJC5 UBQLN4 PHLDB1 ACSF3 SPATC1 FKBP2 RALGAPA2 CPSF4 MAVS F11R CTNNB1 DGCR6L SLC27A1 WDR87 TTYH1 CSNK2A1 PIRT NKAPD1 UBB LDLR TICAM1 PAFAH2 HSPB7 SLC52A3 OSBPL7 CARM1 SLC38A8 XYLT2 KRT15 NPHP1 FURIN AIFM2 DBNDD2 SPRED1 TMEM179B NUDCD3 EIF4G1 KDM8 EDN1 PACSIN2 C2CD4D VPS26C ATP6V0C BRPF1 SLC25A37 EIF4B NDUFB3 TMEM127 RSAD1 RING1 RPLP1 ACSS1 MKRN2OS COASY CASP6 AEBP2 RFT1 NUP85 SP5 INO80B TMEM125 BRAT1 SPPL2A SLC35G3 NAGS UBE2F ARMC7 NVL ARHGEF26 MICAL2 WNK1 NFKBIA COX6B1 SNPH AKAP7 SFXN1 TMEM203 HMGCR MYL11 PHF21A ARL6IP5 ACOT1 REEP4 RALGPS1 FLRT1 GDPGP1 COQ4 GTF2H1 CHST4 INPP1 REEP6 MLYCD GEMIN2 ARRB1 C8G IMMP2L RBM25 GRIN2D ACOT13 GPR152 PRSS33 GGA3 GFM2 PTPN12 PDE8B PLBD1 CDS1 RAI14 ENSA FHOD1 RHOG KCTD2 PAK4 TBC1D24 LMO7 AMHR2 TOR4A CTBP2 SEMA4B SMURF2 YPEL2 NAALADL1 RBM20 MCL1 MAPK9 CIART ADNP GJC2 NEURL2 BCL2L2 PAXBP1 GPHRA PLA2G2E RCE1 MGAT1 MROH7 CIAO1 METTL26 VAV2 CLEC3B YARS1 CNIH4 ARHGEF39 XRN1 FAU ENDOG SCAMP2 CYB5B TMEM63A RMDN3 DCUN1D1 GNAT2 SH3GLB2 NTN3 ABCA7 CAPZA2 ARHGAP21 UHRF1 HID1 FBXO24 AIMP2 RDH10 INTS13 DYNLL2 CSNK1G2 SETD1B SLC9A8 MFSD6L CNGA1 RBL2 KIAA0753 CHD3 TCIRG1 EME1 CYB5A CYSRT1 SDHB CAPN5 MEN1 TMEM223 HACD1 TOMM70 RNF10 PRSS36 FGR USP21 MRPL34 ARHGAP32 NT5M MMP24 AMIGO3 FAM53B CNOT9 TBCC SPIRE2 HDC MAP2K3 HM13 HIP1R ZKSCAN1 FIS1 ATP1A1 SMIM35 UBE2M LPP ZFYVE21 NUP43 PABPC1 AP2M1 ROCK2 SLC38A12 KIAA0319 RILPL2 PDSS2 GCK CIB1 SLC22A1 SEPHS1 NAAA ATP6V1G2 EIF3D PDE4C SLK YIPF1 EIF4A1 AFMID TIA1 SLC20A1 DHCR24 GSTM1 MAP4K2 FADD UBE2B TSSK6 VAV1 CCR10 SZT2 CLDN6 PRDX6 ITCH LSM10 USP3 PRELID1 NHERF4 BEND7 MAN2B1 DSN1 ZBTB4 SPRTN SYNPO2L FITM1 TMEM208 NAA60 CAND1 ZNF768 KIF11 NOP16 RIPOR3 PANX1 SRMS DDA1 FUCA1 ARL2 CILK1 NIBAN2 CACFD1 NFX1 MTFR1L SLC7A6OS PSENEN TNF HECTD3 CUEDC2 DRAP1 TMED10 HOPX SWI5 SLC60A2 RARG PECAM1 LEFTY1 CLCN3 ATG101 NKTR SIRT7 MCM2 GUK1 NSMCE1 RUSF1 RBM6 DNAJB12 PCF11 CD83 UNKL GIT2 CHAF1A CALM2 TPT1 SH3GL1 ARRDC5 ZDHHC3 TFDP2 TEX12 BEND3 LIAS ELMOD3 CD2AP COQ2 NUCB1 PRMT7 CREB3 SDR39U1 UCK1 PPARA ABAT CSF3 PMEPA1 TSC22D3 GEM TBK1 MRPL28 OXSR1 USP53 GRAP FGL2 TAF15 GLO1 MEF2D TBL3 WBP1 DOT1L PDCD11 AHDC1 STRBP SMAD5 PTMA RFNG NR1H4 DDX24 RELL1 TRIP6 SLC16A6 UBL3 PCSK5 B4GALNT1 MAU2 BAG1 ACAD10 PI4KA GSTM2 HSD11B2 FAAP20 KCTD6 DAPK2 PPT2 MOB3A TPRA1 FLNB SREBF2 FLOT1 SYDE2 CEMIP2 ANKZF1 SLX9 NDUFS7 FYTTD1 KDM2B FAR2 ABCB10 HINFP ARHGAP11A USF1 NUDC TRIM10 USF3 GPS1 EIF2B4 ZBTB39 MLX ERP29 CDK5 RSPRY1 GET4 PPARGC1B CORO1B LRRC75B DLL4 UBA52 NUDT4 CYBA STX7 RIN2 CARD14 SDF4 TBC1D1 TMCO6 TMEM86A RASSF1 ARSG LNX2 MRPL14 CFAP65 ARID3A LAMB3 COG1 RNF181 RNF224 PPM1A CLINT1 MLLT3 PDIK1L CCZ1 RMDN1 CPNE3 SLC25A42 CASZ1 EPB41L2 GSS TRPC4AP CIAO2B B4GALT3 ARHGEF19 SZRD1 TONSL ZNF787 GLT8D1 ADIPOR1 TBX10 EPHB2 MESP1 CELF5 SLC49A3 SH3RF1 MON1A TBX6 KIFC2 C6orf89 TMEM87B KHDC4 CRYBG2 VPS51 RASL12 CLOCK MRPL53 TRAK2 HR DTX4 CUTC TMEM94 TMEM41A ERGIC1 VPS54 ATP5MK RGS14 CKS1B GPA33 DDX56 TCEANC2 BMAL1 TEAD1 GIMAP5 PISD TMEM131 BIN2 YBX1 MAPKAPK3 CDK11B DNMT3A CCDC6 ATG9A WSB2 KLHDC7B UBE2O MKRN1 ZNF410 GPER1 FBXO9 KRABD3 BOK NRG4 HDLBP PGAM1 ATP5MJ SLC39A11 UGT1A3 SLC25A20 LGALS9 HBS1L CDKL3 MRPS7 PMF1-BGLAP RNF125 UNK ARHGAP12 FNDC11 GABPB1 GTF2I CHURC1-FNTB EMC9 MDM2 TXNRD1 SECTM1 PLEKHA6 EHD1 GIT1 ALAS1 CEBPA DVL1 DESI1 ZNF503 APRT UGP2 CAMK2B CDCA5 WEE1 NECTIN1 UBXN11 PDHB TTC9C DFFA CHP1 SSU72 SHC1 SLC12A8 TMBIM6 TRMT61A MAP3K4 C11orf68 APTX PUS1 ST3GAL4 FIBP PSMD3 TXNDC17 TCTA MYO1D CASP8 VMP1 CMIP APOC4 EMILIN1 EXOC3L4 NYAP1 SPATA32 NDUFA13 USO1 PUM2 ANKHD1-EIF4EBP3 MACO1 FRMD4B MATK TMC7 CDK7 STX3 CABP4 LRRC56 NACC2 SUN1 PYCR3 EIF1AD TNFSF10 PEX5 IZUMO4 HYI RXRA RXRB ATP5IF1 METTL9 RNPS1 UQCC4 PSTPIP2 TNPO2 PSME1 ANAPC11 EXTL1 DRC3 SART1 TMTC2 IFRD2 PLIN2 MTARC2 TMEM171 EPN1 RERE NFIA SRRM1 RNF214 ARID1B PDE7A TXNL1 VSTM5 HDAC11 LENG8 RCHY1 PRPF6 FRAT2 TNFRSF1A GPR137 VAMP5 FBXW5 ARFGEF2 GSTM3 DNAAF1 FADS3 STPG3 SUDS3 PIH1D2 PA2G4 LRIG2 MRPL42 USP46 HOMER2 TRIM56 H1-0 ATP5PD SERTAD2 TOB2 ATG2A DYNC1LI1 COL7A1 SNX6 CPEB3 JAK1 PROSER3 TPM2 ARFIP1 PLEKHA4 RANBP3 CDC42BPG STUB1 BICRA NPTN STARD3 TMCC3 DNAJB4 MYOM3 ACP5 PARD6B PCED1A PSME2 MMP11 MKI67 HNRNPLL CREBBP CHRNB1 SET PRKCD SAXO5 NFKBID EEF1D SYS1 TRIM65 VAMP2 DUS2 ROGDI ZMYND12 ARVCF SLC1A7 ABL1 TBC1D14 FBP2 ST6GALNAC2 SLC1A1 ULK1 TRMT1L SLC30A2 MTFMT PRKG2 UCN2 SMAD3 BCAP31 GLIS2 TPRKB FAM110A BMF GRPEL2 TIAL1 CYTH1 SLC25A35 TRAF3IP3 GATD1 S100PBP NEMP1 PIM1 ATP10B GOLGA2 NEDD4L XRCC6 EHMT1 RECK CCNL2 RBM45 DHRS4 CIMIP2A PREB TOR1AIP2 SAPCD1 NDUFB6 ECE1 SLC12A9 U2AF1 GNG12 C1orf210 TLN1 CLIC6 EGFR CUEDC1 NDUFS8 GALNT6 CBLN3 GSKIP FAM186A PSEN1 HEATR4 HCST SH3BP5L WDR20 S100A6 ACOT7 ACSM5 SLC3A2 TFF3 ANKRD11 LEPROTL1 ERI3 SDR42E1 SEC16A RAP1GAP2 IRF1 ARHGAP39 CALML4 ITSN1 GEMIN7 ZNF689 SOCS3 MAFG EGFL7 GMEB2 SMARCB1 LPCAT4 STK40 ANKRD46 ABCC10 ACOT4 LZTR1 ANKRD13B TMEM243 KCNAB3 USP7 RANGRF ATG3 LTA PRKCZ PNKP EXOC3 PLCD3 DENND4B N4BP3 HAUS2 PDE9A TULP1 GSDME ZNF395 GPSM2 YWHAH TTLL4 TRIM2 CNOT12 YTHDF2 PFKFB4 AHCY SUGP1 WNK2 IL17RB FCHSD2 MAN1A1 SEC24A NFE2L1 BMPR1A G0S2 SBNO2 CATSPERH LPCAT3 WFDC1 IRF9 FSCN2 PRIMPOL OCIAD2 DHX32 SULT2B1 FGF9 VAMP8 SLC30A6 TTR ZPBP2 KRTCAP2 VPS37C BAIAP2L1 NR0B2 BZW2 TRAPPC1 BEST1 ID1 TUBGCP4 USF2 SLC37A1 HNRNPA3 THAP12 ERBB3 CARD10 CLCNKB RTKN ANP32E ZSWIM3 MRTFA PPIL1 MTA2 COX8A FARP1 PGAP6 SGPP1 ID2 ATP2A3 HSD17B8 ZMYND8 FRG2C AQP11 EML4 CHD9 PYGO2 RRAGD IL4R IL17B IGF2R GOLM1 UNC93B1 RPL13 VAV3 NPEPL1 QARS1 KLF16 EDN2 ZMIZ2 APH1A TOMM40 DAZAP1 DMXL1 TMEM140 OST4 CCDC85B ALS2CL UNC13D SPOUT1 ACSL1 EPS8L2 XPNPEP1 ATP5ME ADAMTS4 SNRPA OSBPL5 DHX37 SURF2 YOD1 PTCD1 BDH1 IRAG1 PBXIP1 SEMA6D ESYT2 TGM4 ARHGEF16 SLC34A1 ADAM15 FASTK SPAG7 STYXL2 COL15A1 ZFPM1 HMG20B SAP30BP CYB561D1 CNN2 SLC67A2 SSH1 CLCF1 RNF114 LRRC1 PLA2G2D PLXNB2 SOWAHC SEL1L3 THNSL2 TSPAN31 HIC2 PKDCC MOGS HRAS SLAMF9 C1orf35 RABGGTA TYSND1 CCDC12 MAP3K11 BIRC5 RAB5A NDRG1 ALDOA MAP4K4 PLK5 MOB2 CHDH APEH BID TUBA4A PDILT TAF5L SPECC1L RNF19B GRSF1 RETREG3 IFI27L2 PHPT1 ADCY9 STK25 CLPP TDRD9 CEACAM16 RFXANK GNE KCTD5 TRAPPC10 GAMT PANK2 CSNK1G3 KHNYN COA4 VSIG10 RAB1A TIFA DCAF5 INPP5A TK1 FGFRL1 SEC62 HCFC1R1 MNT VPS13D RNASEK KDELR2 TMEM116 TANGO2 CHPT1 PPP1R1B TAP1 WDR54 KDELR1 UPK1A SREBF1 FUOM SCARF1 ABCC6 MAP3K14 LRRC24 WWP2 FLII RALGPS2 MYORG TMEM238 ZFR2 PCNP UBQLN1 STAT3 NHP2 IPO4 SOCS2 ABHD14A DNAJB6 PRKAG3 UBE4B SYNGAP1 RPL7 HMGB1 TRIM36 GDPD5 TMEM63B PPP1R16A HSPA5 RCOR1 AGRN ATN1 NR1I3 HDHD3 NOTCH4 EEF1G MIDEAS GRIN3B NIPBL RNF123 POC1B-GALNT4 DAO ATP9A SLC12A6 MAP4K3 DNAJC25-GNG10 TXN BRIP1 CNDP1 UBE2Q1 MBD3 USP40 PHLDB3 MISP CLMN CIPC PPP1R18 RIOX1 MARK2 ANO6 MYO15B CDH1 CEND1 ARHGAP19 GIMAP1 ADAMTS13 THOP1 KMT5C CHD7 PRDX2 PAN3 STIM1 CHMP5 VTI1A SLC68A1 GLOD5 NDUFAF8 SH3BGRL3 DLG4 INCA1 NCEH1 ABI1 TRMT112 PHF12 DICER1 NDFIP1 SPHK1 HEXB FZD7 ASH2L DECR1 RHOA PPM1B HYCC2 PPP4C MSH5 MRPL55 MAGI3 DRC1 SERPINB1 ARHGEF5 PPP4R1 KDM2A HCRTR1 AGAP3 SNAP29 POC1B MMD TCTN2 PSME3IP1 C1orf115 BSG ANKRD52 SUFU ACBD5 PDE6B UBE2G1 IL17RC CCDC9B PLEKHA5 ANKRD10 FOXP4 SHB PDK4 C1orf54 RAD23A SNX17 ETF1 PTK6 BORCS6 GSTM4 COPE PPP2R2A ZNF710 CARNS1 GNPNAT1 BCKDK NRIP1 ODC1 B3GALT6 DBNL PPP1R15B PDCD4 ITSN2 FAM135A SCAF11 USP10 LIMK2 FARP2 GDPD1 NDUFS1 LGALSL TBXAS1 UROD MXRA8 XYLT1 UBAP1 AFF1 GALE DNAJB1 ZNF362 USH1G PITX1 SMAD7 ZBTB6 ZDHHC13 CDK12 HEXIM1 PRP4K COL16A1 PROC GMDS PRKCE UGT1A8 NR3C1 PRODH TRAPPC14 IRF2BPL MUTYH HRC PLSCR3 PPARD DDX49 ERLIN1 INO80C FOXJ2 CDKN2AIP ZDHHC5 GATAD2A EXOSC7 PHC2 FBXL12 TMEM97 ZBTB22 SLC26A8 TOMM40L SLC11A2 RNF11 RPS11 POLD4 S100A4 NAT9 MAB21L4 ZBTB42 IFIT1B ITGAD LDB3 NR1I2 CS DDX39B IFT25 JARID2 PPP5C NEDD9 RAB44 ADAD2 B4GALT1 KREMEN2 DAND5 MYH9 KLF13 TPTEP2-CSNK1E RNF139 ETS2 GAB1 CREBL2 PDPK1 SGMS1 TMEM115 TMEM245 REX1BD IST1 PIWIL4 FAM13B C1orf116 CNIH1 SLC38A10 PSEN2 MRPL38 LGALS7 BATF2 ANO10 CDK2AP2 NMRK2 POLR2A GNB1L RHBDL1 SELENOW DCAF8 TULP2 CA6 PPFIA3 RHOQ PITHD1 SLC23A3 PDE6A ZNF296 TEPSIN IGFLR1 FRYL AGAP1 AKR1A1 OSGIN1 OTOP3 PTBP3 GIP ELF2 FHIP2B PPCS VIPR1 GAS2L1 HNF1B HSD3B7 PHF13 SPCS1 FADS2 ERFE MAPK1IP1L U2SURP ATXN2L BHLHE40 SPMIP6 IFT38 DHRS7B CFAP97D2 ZNF598 UBE2J2 C6orf47 WDR33 ADH1B RNF31 THOC6 FOXN2 SERINC5 EPB41L4B INAFM2 ABCB9 COPZ1 MYH14 KBTBD13 SACK1C DAB2IP ARL4D PBLD GSTT2 NFKBIL1 CTSA PDCD6 AKT1 ACOT8 SLC34A3 ZNF397 SNX4 IFI30 GALK1 ZNF236 UAP1 DGKD PEX14 ITPR3 TINAGL1 PTAFR DCTN1 ARID4B POLR1D CPD C2orf81 SORL1 WDR89 CCT8L2 DOCK1 ABHD14B ING5 P2RY1 PRSS8 METTL27 MIF4GD RAB40C NQO1 TALDO1 LANCL2 SSBP4 PLEKHG2 WAPL OSER1 TRPM4 SPATA2 GAL3ST1 RAB25 RNF208 VPS28 HIF3A LY6G6C EFHD2 HSDL1 HSDL2 MEMO1 CMBL B3GNT7 TAX1BP1 OSBPL11 NR5A2 PFKL PPL CD38 LRRC45 BRI3BP PAK1 PPRC1 MYLK PTPRCAP HYAL3 HMBS ADAM10 SH3BP5 ACAA1 LONP2 NDOR1 ARHGEF11 VPS37B DHCR7 GSK3A ETFBKMT CTNNBIP1 PLIN1 MPP4 TES MCPH1 ACADVL CCNT2 STK16 MRPL49 ATP5F1E ILKAP RAPGEF1 STKLD1 DEPDC7 SUPT16H INPP4A ZNF623 RPS10 LARGE2 ACACA DTYMK LY75-CD302 PPP1R14B PTPN21 PCNX1 EFCAB5 CDC123 CDC42
